Paper: PMC11617223
Gene lists read by software from the paper's tables and supplementary files (Rummagene). Names were converted to human gene symbols, whatever the organism studied; row order is not kept.

Column: mmc2.xlsx-Sheet1-Table_S2_Differential_expressed_genes_list
Genes (331): GFI1, NME4, TEX22, CROT, MYO1G, PLA2G6, PNLDC1, ARHGDIG, HBA1, SLCO3A1, PRSS21, DBN1, ANTXR2, SCUBE3, ACE, AKAP13, EPX, NIBAN1, ZNF674, RIN1, PLEKHG6, ST3GAL6, ZNF853, RASIP1, BCL3, PLEK, RAB37, PFKFB4, CLDN4, ADRA2A, BHLHE40, CEBPB, NCR3, AEBP1, TIMP3, CTSG, GRAP2, SALL4, POLR1G, IZUMO1, MEGF6, CLU, SEPTIN10, ACOT2, MN1, H4C16, SACK1A, C1QC, TMT1B, CFAP210, TPSD1, SEMA7A, PLPP4, DPP10, BOLA2B, SNED1, FAM174B, IGFBP7, CR1, SLC10A5, FUT1, HBA2, CEND1, ZFP82, HEG1, H2BC5, SP6, LPAR5, PRSS57, OR2T33, SCPEP1, PSAT1, SNX15, SHISA7, C1orf105, TESPA1, PDE6G, HLA-E, SLC2A14, CHRNA6, F5, PARP8, DNAJC12, ASIC3, OR7D2, NUTM2G, FST, RGL3, DDIT4, GATA2, NCAM2, PKP2, SLC7A11, TRIB3, PDIA2, MATCAP2, OGN, KCNJ12, ZC3H11B, SEMA3C, PIGC, CILP2, LUM, LAT2, SESN2, APBB2, LGR4, IL33R, MUC20, CNKSR2, ZNG1E, CD1C, ESPNL, EMB, IFITM2, MYO1E, SLCO4C1, NTSR1, HLA-DOA, MOB3B, SLC67A1, ABCA2, IQSEC3, ZNF334, RASGRP4, FCRLA, ARID5B, ENPP3, ANO5, HIP1, DOCK2, RUNX2, GALNT6, CD300LB, FAM178B, MMP9, TMEM243, STXBP5L, TMEM150C, ALOX5, FCER1G, PLEKHF1, MSS51, SLC16A11, NPIPA1, AKAP12, RASL11A, APOL4, HLA-C, RBP4, PTGS1, TCN1, SCAMP5, IL17RD, WHRN, ACSM3, IFI27, TDRD9, QSOX1, AHNAK, IL9R, HEPACAM2, F2R, SLC45A3, LFNG, DES, FLRT1, SORL1, ZNG1C, NUDT17, ULK3, PTGDR2, ACTG1, SH2D4A, ABI3, GTF2H4, CCDC9B, SPARC, CD200R1, SLC22A15, TOGARAM2, S100B, GCHFR, LDHD, FAXC, GNAO1, SDK2, STKLD1, GJA1, GCSAML, ZYX, OSBPL6, HLA-DQA1, ST3GAL1, ZNF311, TBC1D9, SPTBN1, HSPA1B, ANKRD36, CREB3L1, DPP4, LPO, OLR1, ITGA5, METTL25, CASP1, ADAMTS7, SLC35D3, RNF157, STAP1, MYO15B, TLR4, ATP9A, ETS1, HAL, ZDHHC11B, HSPA1A, SCUBE1, NXPE3, GPT2, TSC22D3, POLR3G, IL18R1, TRIM6, MS4A3, P2RX1, CASK, DYSF, CKAP4, LGALS12, CD1A, NRP1, ARAP3, AQP1, NEGR1, ZNF555, DHRS9, DDAH1, CPA3, CD244, FRY, BACE2, CLSTN1, DRC8, CD207, SELL, MMP2, SRGAP3, GTF2IRD2, SPRY2, CD300A, SH2D2A, ROPN1B, SLC16A3, CLEC10A, NUTM2F, BKGD, HLA-DQB1, CELSR3, ATP6V0D2, HTRA1, GNB5, SLC16A5, B3GNT8, RTN4RL2, DHRS2, DLGAP4, MPO, TPSG1, MARVELD1, CBS, CD200, PLOD2, HBZ, NUDT7, SPMIP5, KIFC3, SLC2A10, NT5DC2, MMP14, NKG7, HHAT, MTCL1, H2AC20, RRAS2, FAT1, MNDA, ZNF354A, SLC24A3, DHRS4, RNASE3, RGS13, ASNS, PTPRCAP, PHGDH, RGPD2, ALPK1, HLA-DRB1, AXL, FAM110D, PLEKHA4, CHRNA7, PLPP3, SAMSN1, NAAA, TRIO, CHAC1, RGS2, NEO1, CSPG4, FAM167B, ZNF525, C11orf96, HLA-DQA2, SEPTIN9, HSH2D, RBMS2, ERMN, PROX2, NID2, GAPT, GTF2IRD1, AFDN, EPS8, KCNC4, H1-0, GALNT3, NAALADL1, CARMIL2, FAM171A1, SV2A

Column: mmc2.xlsx-Sheet1-Unnamed_12
Genes (333): NAAA, PFKFB4, ADRA2A, PRSS57, TIMP3, NCAM2, TOGARAM2, FAM110D, FAT1, PROX2, PTGS1, DES, SRGAP3, LGALS12, TPSG1, H2AC20, EPX, HIP1, GPT2, NTSR1, SAMSN1, HEPACAM2, TRIO, BOLA2B, RIN1, ST3GAL1, IGFBP7, CHRNA7, NCR3, CREB3L1, SACK1A, FCRLA, STXBP5L, LDHD, PLEKHF1, GTF2IRD2, OR2T33, SLC16A5, WHRN, RHEX, DDIT4, TESPA1, ZNF525, FAXC, SHISA7, DPP4, ALPK1, RASIP1, MYO1G, CKAP4, ASNS, SEMA3C, IZUMO1, NUDT7, NXPE3, PKP2, FLRT1, MARVELD1, FRY, CD200, SLC67A1, CROT, TRIM6, TSC22D3, NT5DC2, CLSTN1, HBA1, PLEK, ABCA2, CHAC1, AXL, SLC24A3, GATA2, HEG1, NPIPA1, MS4A3, SCPEP1, DRC8, TLR4, RGS13, ACSM3, GNAO1, RBP4, MUC20, AEBP1, NIBAN1, HHAT, CARMIL2, ATP6V0D2, ACOT2, HLA-DQA1, CTSG, ACE, PLOD2, MPO, TRIB3, SP6, PNLDC1, BKGD, RGL3, DDAH1, SV2A, FAM171A1, SPRY2, POLR1G, CD207, CEBPB, F5, AKAP12, KCNC4, STAP1, FCAR, NKG7, ATP9A, DLGAP4, ZNF853, HSPA1B, PLA2G6, PDE6G, APBB2, BHLHE40, GCSAML, PHGDH, SCAMP5, DHRS4, NAALADL1, DOCK2, MTCL1, PRSS21, RNASE3, MEGF6, EMB, SLCO3A1, PSAT1, ARHGDIG, HLA-C, HSH2D, SPARC, IL18R1, PIGC, MNDA, CELSR3, ZNG1E, C11orf96, ZDHHC11B, SCUBE1, SLC22A15, ASIC3, MMP2, CLDN4, ANTXR2, TEX22, CEND1, ENPP3, NEO1, HSPA1A, SPTBN1, OSBPL6, CD244, ARAP3, FCER1G, ADAMTS7, SLC2A10, NRP1, CLEC10A, LPAR5, ST3GAL6, TMT1B, GTF2H4, SNX15, P2RX1, HLA-DRB1, RNF157, ARID5B, CCDC9B, H2BC5, LUM, C1orf105, SH2D4A, SESN2, RGPD2, FUT1, RRAS2, SLC7A11, H4C2, RBMS2, CSPG4, PTGDR2, TBC1D9, IL9R, IFITM2, AQP1, HLA-DOA, SLC35D3, ZNF674, DYSF, CD1C, GCHFR, POLR3G, SH2D2A, LGR4, SPMIP5, PLPP4, SLC2A14, HBA2, ABI3, AFDN, BCL3, TMEM243, HAL, ZNF334, ALOX5, C1QC, NUTM2F, SCUBE3, DHRS2, RAB37, FAM174B, TPSD1, GAPT, HLA-E, NID2, DPP10, RASGRP4, IFI27, GALNT3, ACTG1, ANO5, NEGR1, FAM167B, HBZ, HLA-DQA2, CR1, SLC16A11, APOL4, QSOX1, HLA-DQB1, RTN4RL2, CD200R1, PLPP3, SORL1, ZNF555, STKLD1, KCNJ12, RGS2, GNB5, PTPRCAP, PLEKHG6, OLR1, ZNF354A, ZC3H11B, ITGA5, ANKRD36, DNAJC12, GJA1, CD300A, SELL, LPO, GALNT6, CPA3, CD1A, SLCO4C1, TCN1, EPS8, CASK, SLC10A5, ZFP82, F2R, NUTM2G, IQSEC3, MN1, S100B, ETS1, GFI1, ERMN, GRAP2, MSS51, SLC45A3, MMP14, ESPNL, PDIA2, H1-0, DHRS9, CHRNA6, NUDT17, CD300LB, LAT2, RUNX2, DRICH1, SDK2, LFNG, MATCAP2, CLU, GTF2IRD1, TDRD9, FAM178B, AHNAK, OR7D2, ZNF311, HTRA1, SEMA7A, H4C16, IL17RD, PARP8, ROPN1B, RASL11A, SNED1, MYO15B, BACE2, TMEM150C, CASP1, SLC16A3, KIFC3, OGN, MMP9, MOB3B, CFAP210, PLEKHA4, NME4, CNKSR2, MYO1E, DBN1, ULK3, SALL4, IL33R, B3GNT8, ZYX, CILP2, DHFR, METTL25, CBS, FST, AKAP13
